Paper: PMC10132986
Gene lists read by software from the paper's tables and supplementary files (Rummagene). Names were converted to human gene symbols, whatever the organism studied; row order is not kept.

Column: 43018_2023_533_MOESM2_ESM.xlsx-1_e_favored_HPV-pos_all_events-event
Caption: We applied PhylogicNDT to WES data of 53**1**  Supplementary Table 1. Event prevalence comparison between HPV+ and HPV– HNSCC. a, Number and percentage of cases having each of 66 genomic events for 421 HPV– and 101 HPV+ HNSCCs. Fisher’s exact test two-sided P values are reported for comparison between HPV– and HPV+ tumors. Benjamini–Hochberg false discovery rate-corrected q values are also shown. b, List of differentially prevalent events at q < 0.1. c, List of events not differentially prevalent (q < 0.1). d, Differentially prevalent events in b favored in HPV– HNSCC. e, Differentially prevalent events in b favored in HPV+ HNSCC. Supplementary Table 2. Clonal event prevalence comparison between HPV+ and HPV– HNSCC, like Supplementary Table 1 but restricted to clonal events. Supplementary Table 3. Event prevalence by anatomic subsite for HPV– HNSCC. Breakdown by anatomic subsite of number and percentage of cases having specified genomic events: larynx, 114 tumors; oral cavity, 274 tumors; oropharynx, 33 tumors. Fisher’s exact test P values and Benjamini–Hochberg q values are as in Supplementary Table 1. Supplementary Table 4. Event prevalence comparison between NSD1-mutated and other HPV– HNSCC, like Supplementary Table 1a–c but comparing 54 NSD1-mutated HPV– HNSCC against 367 other HPV– HNSCC. Supplementary Table 5. Event prevalence comparison between CASP8-mutated and other HPV– HNSCC, like Supplementary Table 1a–c but comparing 50 CASP8-mutated HPV– HNSCCs against 371 other HPV– HNSCCs. Supplementary Table 6. Event prevalence comparison between NOTCH1-mutated and other HPV– HNSCCs, like Supplementary Table 1a–c but comparing 70 NOTCH1-mutated HPV– HNSCCs against 342 other HPV– HNSCCs. Supplementary Table 7. Real-time timing estimates for whole-genome copy-number events
Genes (9): PTEN, PIK3CA, B2M, CYLD, FGFR3, TRAF3, RB1, EP300, ZNF750

Column: 43018_2023_533_MOESM2_ESM.xlsx-5c_CASP8_HPV-_subset_q_0_1-Restricted_to_HPV-negative_tumors
Genes (14): FGFR3, CYLD, RB1, CDKN2A, TRAF3, NFE2L2, ZNF750, FBXW7, KMT2C, PTEN, PIK3CA, SPEN, KMT2D, B2M
